Source: Rummagene, which extracts columns of genes from supplementary tables. Genes are given as human symbols even where the study used another organism, and not in the table's order.

Genes (7): ENOX2 ELK1 YIPF6 HEPH ANKRD17 SRPX SHPRH
Column: 439_2024_Article_2706.nxml-Table_2-Gene

Genes (9): RGN CSE1L GAS2 TRPM3 RNF144A ADAMTS20 PLXNA3 ALG11 ALMS1
Column: 439_2024_2706_MOESM6_ESM.docx-0-Gene

Genes (8): GRHL1 MAGI3 MAP7D3 RGN FAT1 CHD6 LRP1B SIKE1
Column: 439_2024_2706_MOESM8_ESM.docx-0-Gene

Genes (7): AGBL3 COL11A1 NAT10 POSTN EXD2 MGAM REST
Column: 439_2024_2706_MOESM10_ESM.docx-0-Gene

Genes (12): TRRAP GREB1L REST PI4KB COL11A2 RIPOR2 WFS1 GSDME USP48 TBC1D24 ABCC1 MYO3A
Column: 439_2024_2706_MOESM12_ESM.docx-0-Gene

Genes (5): TNC MAP1B TRRAP TJP2 PLS1
Column: 439_2024_2706_MOESM13_ESM.docx-0-Gene

Genes (5): USP42 IKZF2 CELSR1 MAP3K1 CAMSAP3
Column: 439_2024_2706_MOESM15_ESM.docx-0-Gene

Paper: PMC11522133
